Paper: PMC12870255
Source: Rummagene, which extracts columns of genes from supplementary tables. Genes are given as human symbols even where the study used another organism, and not in the table's order.

Column: 12883_2025_4593_MOESM1_ESM.docx-4-Gene
Genes (6): EIF4G1 GBA1 PARK7 PRKN VPS13C VPS35
